Paper: PMC11489263
Gene lists read by software from the paper's tables and supplementary files (Rummagene). Names were converted to human gene symbols, whatever the organism studied; row order is not kept.

Column: 401_2024_Article_2815.nxml-Table_2-Gene
Genes (26): ABCA1, ACE, ADAM17, ADAMTS1, ANK3, APH1B, APOE, BIN1, CD2AP, CR1, EED, IDUA, MAF, MME, PRKD3, PTK2B, SCIMP, SIGLEC11, SLC2A4RG, SNX1, TMEM106B, TPCN1, TREM2, TSPAN14, UMAD1, USP6NL

Column: 401_2024_Article_2815.nxml-Table_4-Gene
Genes (20): ABCA1, ADAM17, ADAMTS1, ANK3, APH1B, BIN1, MAF, MME, PRKD3, PTK2B, SCIMP, SIGLEC11, SLC2A4RG, SNX1, TMEM106B, TPCN1, TREM2, TSPAN14, UMAD1, USP6NL

Column: 401_2024_2815_MOESM1_ESM.docx-0-Gene
Genes (70): ABCA1, ABCA7, ABI3, ACE, ADAM17, ADAMTS1, ANK3, ANKH, APH1B, APOE, APP, BCKDK, BIN1, BLNK, CASS4, CD2AP, CLNK, CLU, COX7C, CR1, CTSB, CTSH, DOC2A, EED, EPDR1, EPHA1, FERMT2, FOXF1, GRN, HLA-DQA1, HS3ST5, ICA1, IDUA, IL34, INPP5D, LILRB2, MAF, MINDY2, MME, MS4A4A, MYO15A, PLCG2, PLEKHA1, PRDM7, PRKD3, PTK2B, RASGEF1C, RBCK1, RHOH, SCIMP, SEC61G, SHARPIN, SIGLEC11, SLC24A4, SLC2A4RG, SNX1, SORL1, SPDYE3, SPI1, SPPL2A, TMEM106B, TNIP1, TPCN1, TREM2, TSPAN14, TSPOAP1, UMAD1, UNC5CL, USP6NL, WNT3
